Source: Rummagene, which extracts columns of genes from supplementary tables. Genes are given as human symbols even where the study used another organism, and not in the table's order.

Genes (142): A2M ABCA7 ABI3 ACHE ADAM10 ADAM17 ADIPOQ AGER AKAP9 ALOX5 APH1A APH1B APOE APP ATP7B BACE1 BCHE BDNF BECN1 BIN1 BRCA1 C3 C9orf72 CALHM1 CASS4 CCR2 CD2AP CD33 CDH2 CDK5 CDK5R1 CELF1 CHAT CHMP2B CLU CNGA2 CNR1 CR1 CRMP1 CSNK1D CSNK1E CTSD CX3CR1 CYFIP2 CYP19A1 CYP46A1 DAPK1 DSG2 DYRK1A ECHDC3 EPHA1 EPHA5 EPHA6 EPHB2 ESR2 FCGR2A FERMT2 FYN GPR84 GRIN1 GRIN2B GRM5 GRN GSAP GSK3B HDAC6 HFE HLA-DRB1 HS3ST1 IDE IKBKB IL10 IL18 IL1B IL33 INPP5D LRP1 LRP6 MAOB MAPK14 MAPT MEF2C MME MPO MS4A4E MS4A6A MSR1 MTOR NCSTN NFE2L2 NLRP3 NME8 NOS1 NPHP1 NRBF2 NUAK1 OGG1 OLR1 PDLIM3 PICALM PIN1 PLAU PLCG2 PLD3 PLXNA4 PPARA PPP2CA PPP4R3A PSEN1 PSEN2 PSENEN PTK2B PTPRC RTN3 RYR2 S100A9 SCIMP SERPINA3 SGMS1 SH3RF3 SIGMAR1 SIRT1 SLC24A4 SLC2A1 SLC6A4 SMPD3 SNCA SNX25 SOD1 SORBS2 SORL1 SQSTM1 SUMO1 SYK TGFB1 TOMM40 TREM2 TRIP4 TYROBP UNC5C VLDLR ZCWPW1
Column: mmc2.xlsx-AD_gene-Gene_Symbol

Genes (57): AHSP AIP AIPL1 ATF1 ATF4 ATP2A2 BCL2L11 CALR3 CANX CCT3 CCT7 CDC37 CFTR CLU CREB1 CRYAB CXCL8 DDIT3 DNAJA1 EIF2AK2 ERN1 ERO1A ERP44 FGF21 FLOT1 HSP90AA1 HSP90AB1 HSPA1A HSPA5 HSPD1 MAP3K5 MKKS NFE2L2 P4HB PARP16 PDIA2 PDIA3 PDIA4 PIK3R1 PPIA PRKN PTPN1 RASGRF2 RP2 SELENOS SERPINH1 SIL1 SRSF10 THBS1 TMX1 TOR1A TRAF2 TRAP1 TRIB3 UFM1 VCP WFS1
Column: mmc2.xlsx-ER_stress_gene-Gene_Symbol

Genes (2252): A2M AAGAB AASS ABAT ABCA1 ABCB1 ABCB10 ABCB6 ABCB7 ABCC1 ABCC2 ABCC4 ABCE1 ABCG1 ABCG2 ABI1 ABL1 ACACA ACACB ACADM ACBD4 ACBD5 ACBD7 ACE ACHE ACKR3 ACLY ACO2 ACOT13 ACOX1 ACP1 ACP2 ACP3 ACP4 ACP5 ACR ACSL1 ACSL4 ACSM2A ACTA1 ACTA2 ACTB ACTC1 ACTL6A ACTL6B ACTN1 ACTR2 ACTR3 ACTR3B ACTR8 ACVR1 ACVR2A ACVR2B ACY1 ADA ADAM17 ADAM33 ADAMTS13 ADAMTS4 ADAMTS5 ADARB1 ADAT2 ADCY10 ADCY2 ADCY4 ADCY5 ADCY6 ADCY7 ADH5 ADIPOQ ADK ADORA1 ADORA2A ADORA3 ADPRM ADRA1A ADRA1B ADRA1D ADRA2A ADRA2B ADRA2C ADRB1 ADRB3 ADSS1 ADSS2 AFF4 AFM AFP AGA AGO2 AGT AGTR1 AGXT AHCY AHCYL1 AHR AHSA1 AIF1 AIFM1 AIMP2 AK3 AK5 AKR1A1 AKR1B1 AKR1B10 AKR1C1 AKR1C2 AKR1C3 AKR1D1 AKR7A2 AKR7A3 AKT1 AKT2 ALAD ALAS2 ALB ALDH18A1 ALDH1A1 ALDH2 ALDH3A1 ALDH4A1 ALDH5A1 ALG5 ALK ALKBH5 ALOX12 ALOX15 ALOX5 ALPG ALPI ALPP AMD1 AMFR AMY1A AMY2A ANG ANGPT2 ANGPTL4 ANK1 ANPEP ANTXR2 ANXA3 AOC3 AOX1 AP1S1 AP2A1 AP2A2 AP2S1 APAF1 APC APCS APEX1 APLP2 APOA1 APOB APOBEC3G APOD APOE APOH APOM APP APRT AQP1 AQP4 AR ARC ARF1 ARF6 ARG1 ARG2 ARHGDIA ARHGEF28 ARPC1A ARPC1B ARPC2 ARPC3 ARPC4 ARPC5 ARPC5L ARR3 ARRB1 ARRB2 ARTN ASPH ASPN ASPRV1 ASRGL1 ASS1 ATAD2 ATF2 ATF4 ATF6 ATG12 ATG16L1 ATG5 ATG7 ATIC ATM ATMIN ATOX1 ATP1A1 ATP1A3 ATP1B1 ATP2A1 ATP2A2 ATP2A3 ATP2C1 ATP5F1A ATP5F1B ATP5F1C ATP5F1D ATP5F1E ATP5IF1 ATP5PB ATP5PD ATP5PF ATP5PO ATP6V1C1 ATP6V1C2 ATR AUH AURKA AURKB AVIL AVP AVPR2 AXIN1 AXL AZGP1 AZIN1 AZU1 B2M B3GAT1 B4GALT1 B4GALT2 B4GALT4 BACE1 BACE2 BAD BAK1 BAP1 BARD1 BATF3 BAX BAZ2B BBC3 BCAR1 BCHE BCL2 BCL2A1 BCL2L1 BCL2L11 BDNF BECN1 BGLAP BGN BHMT BICD1 BICD2 BID BIRC2 BIRC5 BLK BLM BMP2 BMP4 BMP7 BMPER BPNT1 BRAF BRCA1 BRD4 BST1 BTK BTLA BUB1 C1R C1S C2 C3 C5 C5AR1 C6 C8G CA1 CA12 CA13 CA14 CA2 CA3 CA4 CA5A CA5B CA6 CA7 CA9 CAB39 CACNA1C CAD CALCA CALCR CALM1 CALR CALR3 CAMK1 CAMK2B CAMK2G CAMK4 CAMKK2 CAMP CAPN1 CAPZA1 CAPZA2 CAPZB CARMIL1 CARMIL2 CASK CASP1 CASP12 CASP2 CASP3 CASP6 CASP7 CASP8 CASP9 CASQ1 CASQ2 CAT CAV1 CBR1 CBS CCK CCL16 CCL17 CCL2 CCL20 CCL22 CCL3 CCL8 CCN1 CCN2 CCNA1 CCNA2 CCNB1 CCNB1IP1 CCND1 CCND2 CCND3 CCNE1 CCNT1 CCR2 CCR3 CCR4 CCR5 CCR7 CD180 CD1A CD1B CD1C CD1D CD1E CD2 CD200 CD200R1 CD207 CD209 CD24 CD276 CD36 CD38 CD4 CD40 CD40LG CD44 CD46 CD47 CD55 CD59 CD5L CD68 CD69 CD79B CD80 CD81 CD86 CD8A CDA CDC20 CDC25A CDC25B CDC25C CDC37 CDC42 CDCP1 CDH1 CDH2 CDH3 CDK1 CDK2 CDK4 CDK5 CDK5R1 CDK6 CDK7 CDK9 CDKN1A CDKN1B CDKN1C CDKN2A CDKN2B CDKN2D CDKN3 CDO1 CEBPB CELA1 CES1 CES2 CETP CFLAR CFTR CGAS CHAT CHDH CHEK1 CHEK2 CHFR CHI3L1 CHIT1 CHKB CHRM1 CHRM2 CHRM3 CHRM4 CHRM5 CHRNA1 CHRNA2 CHRNA3 CHRNA4 CHRNA5 CHRNA6 CHRNA7 CHRNB1 CHRNB2 CHRNB3 CHRNB4 CHRND CHRNE CHUK CIB1 CIDEA CITED1 CKS1B CKS2 CLC CLCN5 CLDN1 CLDN3 CLDN4 CLDN5 CLEC2A CLEC3B CLEC4A CLEC4E CLEC4M CLIC1 CLIC2 CLK1 CLP1 CLSPN CMA1 CMPK1 CNDP1 CNDP2 CNN3 CNOT1 CNOT9 CNP CNR1 CNR2 CNTN4 COL1A1 COL1A2 COL2A1 COL3A1 COL4A3 COL4A4 COL6A3 COL7A1 COLEC12 COMP COMT COX4I1 COX4I2 COX5A COX5B COX6A2 COX6B1 COX6B2 COX6C COX7A1 COX7B COX7C CP CPA1 CPA2 CPA4 CPB1 CPB2 CPOX CPS1 CPT1A CPT1C CPT2 CPVL CR2 CRAT CREB1 CREB3L4 CRH CRK CRKL CRLF1 CRP CRYAB CRYM CRYZ CS CSF1 CSF1R CSF2 CSF2RB CSF3R CSNK1D CSNK2A1 CSNK2A2 CSNK2B CST7 CTDSP1 CTH CTLA4 CTNNB1 CTNNBIP1 CTSB CTSD CTSK CTSS CUBN CUTA CXADR CXCL1 CXCL10 CXCL11 CXCL12 CXCL2 CXCL8 CXCR1 CXCR4 CYB5A CYBA CYBB CYC1 CYCS CYP11A1 CYP17A1 CYP19A1 CYP1A1 CYP1A2 CYP1B1 CYP21A2 CYP24A1 CYP2A13 CYP2A6 CYP2B6 CYP2C19 CYP2C8 CYP2C9 CYP2D6 CYP2E1 CYP2J2 CYP3A4 CYP3A43 CYP4B1 CYTH3 DAO DAPK1 DAPK2 DAPK3 DARS1 DBI DBR1 DBT DCAF5 DCK DCLRE1B DCP2 DDAH1 DDC DDIT3 DDIT4 DDO DDR2 DDT DDX10 DDX39B DDX3X DDX47 DDX53 DECR1 DEFA3 DEFB1 DEFB4A DENR DGAT2 DHDH DHFR DHH DHODH DHRS12 DIABLO DIAPH2 DIAPH3 DIO1 DKK1 DLAT DLG1 DLL1 DNAJC10 DNAJC15 DNAJC19 DNASE1 DNASE1L2 DNM1L DNMT1 DNMT3A DNPEP DNPH1 DPP4 DPP6 DPYD DRD1 DRD2 DRD3 DRD4 DRD5 DTX3L DTYMK DUOX2 DUSP1 DUSP11 DUSP23 DUSP3 DVL2 DYRK1A DYRK1B DYRK2 DYRK3 DYRK4 E2F1 E2F2 EBF1 EBF3 EBP ECE1 ECI1 EDIL3 EDN1 EDNRA EEF1A1 EEF1A2 EEF1B2 EEF1D EEF1E1 EFNA1 EFNB2 EFNB3 EGF EGFR EGLN1 EGR1 EGR2 EHHADH EIF2A EIF2AK3 EIF2AK4 EIF2S1 EIF4E EIF4EBP1 EIF4G1 EIF6 ELANE ELK1 ELN ELOB ELOC ENOX2 ENPEP ENPP1 ENPP2 ENPP3 ENPP4 ENPP7 ENTPD2 EP300 EPAS1 EPCAM EPHA2 EPHB4 EPHX1 EPRS1 EPX ERAL1 ERAP1 ERAP2 ERBB2 ERBB3 ERBB4 ERI1 ERN1 ERN2 ERP44 ESR1 ESR2 ESRRA ESRRB ETF1 ETFA ETFB ETFDH EXOSC10 EXTL2 EZH2 F10 F11 F11R F13A1 F2 F3 F5 F7 F8 F9 FAAH FABP1 FABP2 FABP3 FABP4 FABP5 FABP7 FADD FAH FAM168A FANCL FAP FARS2 FARSA FARSB FAS FASLG FASN FAU FBN1 FBP1 FBP2 FBXO2 FBXO32 FBXW7 FCAR FCER1A FCER2 FCGR1A FCGR2A FCGR2B FCGR3B FCGRT FCN2 FDPS FDX1 FECH FERMT2 FFAR1 FFAR4 FGA FGB FGF1 FGF10 FGF18 FGF2 FGF7 FGF9 FGFBP1 FGFR1 FGFR2 FGFR3 FGG FKBP1A FKBP1B FLAD1 FLNA FLNB FLT1 FLT3 FLT4 FMNL1 FMNL2 FMNL3 FN1 FNTA FNTB FOLH1 FOLR1 FOLR2 FOS FOSB FOSL1 FOSL2 FOXM1 FOXO1 FOXO3 FOXO4 FOXP3 FSHB FST FTCD FTMT FTO FUCA1 FUCA2 FUOM FURIN FUS FUT7 FXYD2 FYN FZD5 FZD8 G6PC1 G6PD GAA GABBR1 GABBR2 GABRA1 GABRA2 GABRA3 GABRA4 GABRA5 GABRA6 GABRB3 GABRG2 GABRR1 GABRR3 GAD1 GAD2 GADD45A GAK GAL GALK2 GALNS GALR1 GALR2 GALT GANAB GAP43 GAPDH GAPDHS GART GATA1 GATA3 GATM GBA1 GBA2 GBE1 GBF1 GBP1 GC GCG GCH1 GCHFR GCK GCLC GCLM GCNT1 GCNT3 GDF11 GDNF GET3 GET4 GFAP GFRA3 GFUS GGACT GGH GGT1 GGT5 GH1 GHDC GHR GIPR GJA1 GLA GLB1 GLE1 GLIPR2 GLO1 GLRA2 GLRX GLRX2 GLRX3 GLRX5 GLS GLS2 GLT6D1 GLTP GLUD1 GLUD2 GLUL GM2A GMCL1 GMFB GMFG GMNN GMPR GMPR2 GMPS GNAI1 GNAI3 GNAL GNAS GNLY GNMT GNRH1 GOT1 GP1BA GPBAR1 GPCPD1 GPHN GPLD1 GPR180 GPR35 GPR39 GPSM2 GPT GPT2 GPX1 GPX2 GRB2 GREM1 GREM2 GRIA2 GRIA4 GRIK1 GRIK2 GRIK3 GRIN1 GRIN2A GRIN2D GRIN3A GRIN3B GRK1 GRK6 GRM1 GRM2 GRM3 GRM5 GRM8 GSK3B GSKIP GSN GSPT1 GSR GSS GSTA1 GSTA2 GSTA3 GSTA4 GSTK1 GSTM1 GSTM2 GSTO1 GSTO2 GSTP1 GSTT2B GUCA1A GUCY1B1 GUK1 GUSB GYG1 GZMB H2AX H3C14 H6PD HADHB HAGH HAO1 HAO2 HARS1 HAS2 HASPIN HAVCR2 HBB HBD HCAR2 HCK HCRT HDAC1 HDAC3 HDAC4 HDAC6 HDAC9 HDC HDHD5 HERC5 HES1 HES5 HEXA HEXB HEY1 HGF HGS HIBCH HIF1A HIF1AN HINT1 HINT2 HIRA HIVEP2 HK1 HK2 HKDC1 HLA-B HLA-C HLA-DMA HLA-DQA1 HLA-DRB1 HMGB1 HMGCR HMOX1 HMOX2 HNF1A HNF4A HNF4G HNMT HOGA1 HOMER1 HOMER2 HP HPGD HPGDS HPR HPRT1 HPSE HRAS HRG HRH1 HRH2 HS3ST1 HS3ST3A1 HS3ST5 HSD11B1 HSD11B2 HSD17B1 HSD17B10 HSD17B11 HSD17B2 HSD17B3 HSD3B1 HSD3B2 HSF1 HSP90AA1 HSP90AB1 HSPA1A HSPA1B HSPA2 HSPA5 HSPA8 HSPB1 HSPBP1 HTR1A HTR1B HTR1D HTR1E HTR1F HTR2A HTR2B HTR2C HTR3E HTR5A HTR6 HTR7 HTT HUS1 HYAL1 ICAM1 ICAM5 ID1 IDE IDH1 IDH2 IDH3A IDO1 IDUA IER3IP1 IER5 IFFO2 IFIT5 IFNA10 IFNA17 IFNA2 IFNA5 IFNAR2 IFNB1 IFNG IFNGR1 IGF1 IGF1R IGF2 IGF2R IGFBP1 IGFBP3 IGLL5 IHH IKBKB IKBKG IL10 IL12A IL12B IL13 IL17A IL17F IL17RA IL1A IL1B IL2 IL21 IL21R IL22 IL22RA1 IL23A IL2RA IL2RB IL2RG IL34 IL3RA IL4 IL4R IL5 IL6 IL6R IL6ST IL7R ILF2 ILF3 ILK IMPA1 IMPDH2 INMT INPPL1 INS INS-IGF2 INSR IPPK IRAK1 IRF1 IRF3 IRF4 IRF5 IRS1 ISG15 ISG20 ISYNA1 ITGA1 ITGA2 ITGA2B ITGA4 ITGA5 ITGA6 ITGAL ITGAM ITGAV ITGAX ITGB1 ITGB2 ITGB3 ITGB7 ITPKA ITPKB ITPKC IVL IYD JAG1 JAK1 JAK2 JUN JUND KARS1 KAT5 KAT6B KATNA1 KCNA2 KCNAB1 KCNAB2 KCNAB3 KCNH2 KCNIP2 KCNJ11 KCNJ5 KCNK1 KCNK10 KCNK2 KCNMA1 KDM1A KDM1B KDM4A KDM4E KDM6B KDR KEAP1 KIF11 KIT KITLG KL KLF4 KLF5 KLHL1 KLK1 KLK10 KLK2 KLK3 KLRF2 KLRK1 KMT2A KPNA2 KPNA7 KRAS KSR2 KYAT1 KYAT3 L3MBTL1 LAMB1 LAMB2 LAMC2 LANCL1 LAP3 LARS1 LAT LCAT LCK LCN2 LCT LDHA LDLR LEF1 LEP LEPR LGALS1 LGALS3 LGALS7 LGALS8 LGALS9 LGR5 LGSN LHB LIFR LIG1 LIG3 LIG4 LILRB1 LIN28A LIN28B LINGO1 LIPE LITAF LLGL1 LLGL2 LMAN1 LMAN2 LMAN2L LMNA LPL LPO LRP1 LRP6 LRRC27 LRRC4C LSS LTA LTB4R LTC4S LTF LXN LY86 LY96 LYZ M6PR MADCAM1 MAGI1 MAGI2 MAN1A1 MAN1A2 MAN1B1 MAN1C1 MAN2A1 MAN2A2 MAN2B1 MAN2B2 MAOA MAOB MAP1LC3A MAP1LC3B MAP1LC3C MAP2 MAP2K1 MAP2K2 MAP2K3 MAP2K4 MAP2K5 MAP2K6 MAP2K7 MAP3K14 MAP3K5 MAP3K7 MAP3K8 MAPK1 MAPK10 MAPK12 MAPK13 MAPK14 MAPK3 MAPK7 MAPK8 MAPK8IP1 MAPK8IP2 MAPT MARS2 MASP1 MAT2A MAT2B MB MBTD1 MC4R MCAT MCCC1 MCFD2 MCL1 MDC1 MDH2 MDM2 MDM4 ME2 MEF2A MEF2D MEP1B MET METAP2 MFAP1 MFN2 MGAM MGST1 MIF MINPP1 MIOX MITF MKI67 MLC1 MLH1 MMAB MMACHC MME MMP1 MMP10 MMP12 MMP13 MMP14 MMP2 MMP3 MMP7 MMP8 MMP9 MOGAT2 MOK MPO MPPED1 MPPED2 MRC1 MRTFA MRTFB MS4A2 MSLN MSRA MSTN MT-CO2 MT2A MT3 MTA1 MTAP MTNR1A MTNR1B MTOR MTTP MUC1 MUC5AC MVK MYB MYC MYD88 MYLK MYO5A MYO5B MYO5C MYO6 NAALAD2 NADSYN1 NAE1 NAGA NAGK NAGS NAMPT NANOG NAXE NCAM2 NCF1 NCF2 NCF4 NCOA1 NCOR1 NCS1 NCSTN NDC80 NDUFA9 NEDD8 NEK11 NEK2 NEK6 NES NFATC1 NFATC3 NFE2L2 NFKB1 NFKBIA NFKBIB NFKBIL1 NFKBIZ NFS1 NGF NGLY1 NISCH NKX3-1 NLGN2 NLGN4X NLRP3 NME1 NMUR2 NNMT NOD1 NOS1 NOS2 NOS3 NOTCH1 NOTCH2 NOTCH3 NOX1 NOX3 NOX4 NOX5 NPC1 NPEPL1 NPEPPS NPR3 NPS NPSR1 NPY NPY1R NPY2R NPY5R NQO1 NQO2 NR0B1 NR1H3 NR1H4 NR1I2 NR1I3 NR3C1 NR4A1 NR5A1 NRF1 NRP1 NT5C NT5C2 NT5C3A NT5C3B NT5E NT5M NTAQ1 NTNG1 NTRK1 NTRK2 NTSR1 NUAK1 NUCB2 NUCLEOLIN NUDT10 NUDT5 NUDT6 NUF2 OAT OCLN ODC1 OLR1 OPCML OPRD1 OPRK1 OPRM1 ORM1 OS9 OXSM OXT OXTR P2RX1 P2RX3 P2RX4 P2RX5 P2RX6 P2RY1 P2RY12 P4HB PABPC1 PAEP PAH PAICS PAK3 PAM PAM16 PANK1 PAPSS1 PAPSS2 PARD3B PARP1 PARP12 PAX6 PBK PC PCBP2 PCCA PCDH12 PCDHGB3 PCK1 PCK2 PCNA PCOLCE PCSK1 PCSK2 PCSK4 PCSK5 PCSK7 PCSK9 PCYT1A PDCD4 PDE10A PDE4B PDE4D PDE5A PDE9A PDGFA PDGFB PDGFRB PDHX PDK1 PDK2 PDK3 PDK4 PDPK1 PDX1 PDXK PECAM1 PECR PELO PENK PFKFB3 PFKFB4 PFKL PFKM PFKP PFN1 PGA3 PGA4 PGA5 PGAM1 PGAM2 PGD PGK1 PGLS PGLYRP2 PGLYRP3 PGLYRP4 PGR PHACTR1 PHACTR2 PHB1 PHF1 PHGDH PHKG1 PHKG2 PICALM PIK3CB PIK3CG PIK3R1 PILRA PIM1 PIM3 PIN1 PINK1 PIP PIP4K2A PKLR PKM PKN1 PLA2G1B PLA2G2A PLA2G4A PLAT PLAU PLAUR PLB1 PLCG1 PLD1 PLD2 PLEKHA1 PLG PLIN1 PLIN5 PLK1 PLK2 PLK4 PLXNA2 PLXNC1 PLXND1 PML PMM1 PMM2 PMP2 PMP22 PNLIP PNMT PNP PNPT1 POLA1 POLB POLE POLH POLI POLK POLR2B POLR2C POLR2D POLR2F POLR2G POLR2I POLR2J POLR2K POLR2L POLR3A POMC PON1 POR POU4F1 PPARA PPARD PPARG PPARGC1A PPARGC1B PPIA PPIB PPIC PPIF PPIG PPIL1 PPIL3 PPIP5K2 PPM1A PPP1CA PPP1CB PPP1CC PPP1R12A PPP1R14A PPP1R3A PPP1R9A PPP2CA PPP2R1A PPP2R2A PPP2R3B PPP2R5C PPP3CA PPP3CB PPP3CC PPP3R1 PPP3R2 PPP5C PPT1 PRDM2 PRDX1 PRDX5 PREP PRIM1 PRKAA1 PRKAA2 PRKAB1 PRKAB2 PRKACA PRKACB PRKAG1 PRKAG2 PRKAR1B PRKCA PRKCB PRKCD PRKCE PRKCG PRKCI PRKCZ PRKG1 PRL PRMT7 PROC PROCR PRODH PROZ PRPS1 PRRT2 PRSS1 PRSS8 PRTFDC1 PRTN3 PRUNE1 PSEN1 PSEN2 PSENEN PSIP1 PSMD3 PSMD4 PSMD9 PSME3 PSORS1C2 PSPH PTEN PTGDS PTGER1 PTGER2 PTGER3 PTGER4 PTGES PTGES2 PTGFR PTGIR PTGIS PTGR1 PTGR2 PTGS1 PTGS2 PTHLH PTK2 PTP4A3 PTPA PTPN1 PTPN11 PTPN2 PTPN6 PTPN7 PTPRD PTPRF PTPRG PTPRM PUM1 PUM2 PUS1 PYCR1 PYGB PYGL PYGM PYY QPRT QRSL1 QSOX1 RAB11A RAB11FIP3 RAB1A RAB1B RAB9A RAC1 RAD1 RAD23A RAD23B RAD51 RAD9A RAF1 RAN RANBP2 RARA RARB RARS1 RASA1 RASGRF1 RASGRF2 RASGRP1 RASSF1 RB1 RBBP7 RBCK1 RBFOX3 RBM23 RBM39 RBM45 RBP2 RBP4 RBPJ RBPJL RCL1 RECQL REG1A RELA RELB REN RET RETN REV3L RFK RGN RGS4 RHEB RHO RHOA RHOT1 RHOT2 RICTOR RIDA RIGI RLBP1 RLN2 RLN3 RNASE1 RNASE2 RNASE3 RNASEH1 RNF146 RNF4 RNGTT RNH1 ROCK1 ROCK2 RORA RORB RORC ROS1 RPE65 RPIA RPL12 RPL23 RPL9 RPLP0 RPS23 RPS24 RPS27A RPS6 RPS6KA1 RPS6KA3 RPS6KA5 RPS6KB1 RPTOR RRM1 RTCA RTN4IP1 RTN4R RTN4RL1 RTN4RL2 RUNX1 RUNX1T1 RUNX2 RUVBL1 RUVBL2 RXRA RXRB RYR2 S100A12 S100A13 S100A8 S100A9 S100B SAE1 SAFB SART3 SCARB1 SCARB2 SCD SCIN SDC1 SDHA SELE SELL SELP SEMA3A SEMA6A SEMA7A SENP1 SENP2 SENP8 SERPINA1 SERPINA10 SERPINA5 SERPINA6 SERPINC1 SERPIND1 SERPINE1 SERPINH1 SERTAD3 SET SETD3 SF3B1 SFN SFTPA1 SFTPA2 SFTPB SFTPD SGK3 SGO1 SGPL1 SH2D1A SH3BGRL SHBG SHH SHMT1 SHMT2 SI SIAH1 SIGLEC7 SIGMAR1 SIRPA SIRPB1 SIRT1 SIRT2 SIRT3 SKP1 SLC17A5 SLC1A2 SLC1A3 SLC22A1 SLC22A12 SLC22A3 SLC22A5 SLC22A6 SLC28A1 SLC28A2 SLC28A3 SLC2A1 SLC2A2 SLC2A4 SLC37A4 SLC3A1 SLC5A2 SLC5A4 SLC5A5 SLC6A1 SLC6A11 SLC6A2 SLC6A3 SLC6A4 SLC7A7 SLCO1B1 SLCO1B3 SLPI SMAD1 SMAD2 SMAD3 SMAD4 SMAD5 SMAD7 SMN1 SMOC1 SMYD2 SNAI1 SNAI2 SNAP91 SND1 SNRNP200 SNRPA SNRPB SNRPD3 SNUPN SNX27 SOAT1 SOAT2 SOCS1 SOD1 SOD2 SOD3 SORT1 SOX10 SOX2 SP1 SP3 SP7 SPARC SPHK1 SPHK2 SPIN1 SPINT1 SPIRE1 SPIRE2 SPP1 SQSTM1 SRC SRD5A2 SREBF1 SREBF2 SRM SRPK1 SRR SRSF1 SRXN1 ST14 ST6GAL1 STAMBP STAMBPL1 STAR STARD3 STAT1 STAT2 STAT3 STAT6 STAU1 STEAP3 STK17B STK24 STMN4 STRADA STS STX1A STX1B SULT1A1 SULT1E1 SULT2A1 SUMO1 SUMO2 SUMO3 SUPT4H1 SUPT6H SUV39H2 SYK SYN1 SYP SYT1 TAAR1 TAF3 TAOK1 TAOK2 TAT TBC1D4 TBX1 TBXAS1 TCF3 TCF4 TDP1 TDRD7 TDRP TEK TEP1 TERF1 TERT TET1 TET2 TET3 TF TFAM TFAP2A TFF1 TFF2 TFRC TG TGFA TGFB1 TGFB1I1 TGFB2 TGFB3 TGFBR1 TGFBR2 TGFBR3 TGM1 TGM2 TH THBD THBS1 THBS2 THBS3 THBS4 THPO THRB THTPA THY1 TICAM1 TIMD4 TIMP1 TIMP2 TIMP3 TIMP4 TIRAP TJP1 TJP2 TK1 TLR2 TLR3 TLR4 TLR8 TMOD1 TMPRSS13 TNF TNFRSF10A TNFRSF10B TNFRSF11B TNFRSF14 TNFRSF1A TNFRSF1B TNFRSF6B TNFSF10 TNFSF11 TNFSF13B TNFSF14 TNKS TNKS2 TNNT2 TOMM20 TOMM20L TOP1 TOP2A TOP2B TP53 TPBG TPH1 TPH2 TPK1 TPO TPSAB1 TRAF2 TRAF3 TRAF6 TRAF7 TRAPPC1 TRAPPC2 TRAPPC3 TRAPPC3L TRAPPC4 TRAPPC5 TRAPPC6A TRAPPC6B TREH TREM1 TRIM21 TRIM26 TRIM63 TRPA1 TRPC3 TRPM2 TRPM8 TRPV1 TRPV3 TRPV4 TSHB TSHR TSLP TTBK1 TTK TTL TTPA TTR TUBA1A TWF1 TWF2 TWIST1 TXN TXNL4B TXNRD1 TYK2 TYMP TYMS TYR TYRP1 UBA2 UBA3 UBA5 UBA52 UBB UBE2G2 UBE2I UBE2L6 UBE2M UBR5 UCHL1 UCK2 UCP1 UCP2 UCP3 UGT1A1 ULBP3 ULK1 UMPS UNC119 UNG UPP1 UQCRB UQCRC2 UQCRFS1 UQCRQ URAD USP15 USP2 VASP VAV3 VCAM1 VCP VDAC1 VEGFA VEGFC VEGFD VHL VIL1 VIM VLDLR VNN1 VPS16 VPS33A VPS4A VPS4B VRK1 VRK2 VTCN1 VTN VWF WARS1 WASL WDR36 WEE1 WIF1 WNT3A XBP1 XDH XIAP XPO1 XRCC1 YARS2 YES1 YWHAE YWHAH ZDHHC17 ZFHX3 ZG16 ZP3
Column: mmc3.xlsx-Sheet1-Target

Paper: PMC10796977
